Paper: PMC10995353
Source: Rummagene, which extracts columns of genes from supplementary tables. Genes are given as human symbols even where the study used another organism, and not in the table's order.

Column: Table_1.docx-0-Gene_names
Genes (96): PLA2G1B PSMB6 DSG2 PITHD1 CD27 S100A9 C1QB PRDX2 PDIA4 RAN S100A11 VWF PRDX6 CPQ C1orf56 MDH1 CA1 CD163 SERPINA1 PGD CA2 FBLN5 TXN TSKU ORM1 S100A12 BPIFB1 AHSP CAPN1 ADAM22 KIAA1191 APEH ESD CZIB IGL S100A8 GCLC LTA4H SELENBP1 BPGM SEMG2 CAT CLEC3B SLC2A1 ANXA1 MASP2 HAGH S100A6 PIGR TNXB RANBP1 PRDX1 COL11A2 ITIH4 B2M SPINT1 HMBS BLMH HINT1 PEBP1 CARHSP1 BLVRB LCN2 NIF3L1 PEBP4 KITLG SHBG ALAD HRG GSR LRG1 AK1 PSMA7 CD109 SOD1 SEMG1 HYAL1 ALDH1A1 CSTB CCT7 UGGT2 SHH FCN1 CRTAC1 DCD AGPS PARK7 TIE1 CFP IGFBP1 TRHDE CP HABP2 NID2 AHNAK ACP1
